Paper: PMC9650879
Source: Rummagene, which extracts columns of genes from supplementary tables. Genes are given as human symbols even where the study used another organism, and not in the table's order.

Column: 12957_2022_2823_MOESM5_ESM.xlsx-Sheet1-Table_S5_Pearson_correlation_analysis_between_ZNF71_and_its_putative_target_genes_which_relates_to_Tight_junction
Caption: (Figure S3). And many tight junction-related genes were positively correlated with ZNF71 expression (Table S**5**)  Additional file 5: Table S5. Pearson correlation analysis between ZNF71 and its putative target genes which relates to tight junction
Genes (18): PPP2R1A, OCLN, PRKACB, NHERF1, WHAMM, MYH14, JAM2, CD1E, CLDN4, DLG3, CD1C, TJP3, CRB3, PARD6B, MARVELD2, JAM3, CLDN11, PPP2R2A

Column: 12957_2022_2823_MOESM4_ESM.xlsx-Sheet1-Table_S4_Gene_list_of_positively_and_differentially_co-expressed_genes_of_ZNF71
Caption: were as follows: (a) p value < 0.01, (b) r (Pearson correlation coefficient) ≥ 0.**4**  Additional file 4: Table S4. Gene list of positively and differentially co-expressed genes of ZNF71
Genes (107): ITGA10, GDF7, ZNF350, ZNF491, KLHL3, VIPR2, GRIK3, ZNF790, GIMAP8, ZFP28, HAND2, TRIM56, SERTAD4, ZNF91, ZNF470, ZNF71, ZNF83, ZNF880, KBTBD11, ZFYVE28, ZNF160, S1PR1, ZBTB20, KCNK5, ARHGAP6, AMOTL2, SNED1, ID4, PCDH9, NMRK1, MPRIP, ADAMTS19, ZNF420, NUDT16, CDC42BPG, SCML4, NDST1, ZNF347, DENND2A, GIMAP1, ZNF829, TMX4, TAL1, ADM2, TINF2, ARMCX1, ASXL3, PTPN23, NR2F1, SP5, KALRN, RASL12, SPRY3, GIMAP7, C2CD2L, OSR1, XYLT1, AFF3, OSBPL10, HERC1, ABLIM2, ZNF649, RGS14, ZNF717, ZNF85, PCBP4, CYB561D2, SOX8, ZNF615, ZNF568, FOXO3, ARHGEF2, FGL2, C19orf18, KDM3B, ZNF493, MAN2B2, ZNF175, PKNOX2, STK11IP, FLI1, LMO2, ZSCAN18, POLR3GL, PLEKHG1, ZNF345, RASSF2, ZNF583, CADM1, IGFBP5, SCN4B, ZNF610, IL17RD, CRELD1, SCRIB, ZNF665, ZNF701, ZNF528, SPTBN4, ZNF329, CCDC85A, ZIK1, FOXF1, RSPO3, ZNF808, RAB9B, ZNF582
